Gene lists read by software from the paper's tables and supplementary files (Rummagene). Names were converted to human gene symbols, whatever the organism studied; row order is not kept.

Genes (60): ACVR1B ACVR2B ADIPOQ BMP4 BMP5 BMP7 CCL1 CCL17 CCL19 CCL2 CCL5 CCR1 CCR5 CCR6 CCR7 CD40LG CD80 CNTF CSF1 CXCL1 CXCL16 CXCR1 CXCR2 EPO FGF13 FGF2 FGF21 FGFR3 FLT4 ICAM1 IFNB1 IFNG IL10 IL13 IL17RA IL1B IL1RN IL2RG IL4 IL5 INS ITGAM LIF MMP3 MMP9 NCAM1 PDGFA PDGFB PECAM1 PGF PLG PRL SELL SMAD7 TLR1 TLR4 TNF TNFRSF1A VCAM1 VEGFD
Column: ol-19-02-1175.nxml--A_Genes_in_profile_18
Caption: and IL-4 and IL-17RA were found to cluster in profile 28 (Fig. 1B-E and **Table II**)  Degree of gene modulation in the protein-protein interaction networkGeneTNFIFNGIL5CCL19CXCR2TLR1CD40LGCCL1CNTFPRLB, Genes in profile 43CCL2MMP9PGFITGAMPDGFBFGF13FLT4MMP3PDGFAFIGFC, Genes in profile 41IL10IL1BCCL5TLR4PECAM1TNFRSF1ASELLCCL17LIFSMAD7D, Genes in profile 16CCR7ICAM1CCR1BMP4CSF1CD80NCAM1CXCL16IFNB1IL2RGE, Genes in profile 42INSBMP7FGF2IL1RNEPOVCAM1ACVR2BCXCR1BMP5ACVR1BF, Genes in profile 28IL4IL13CXCL1ADIPOQIL17RACCR5FGF21GPR29FGFR3PLG

Paper: PMC6955652
